Paper: PMC9611585
Gene lists read by software from the paper's tables and supplementary files (Rummagene). Names were converted to human gene symbols, whatever the organism studied; row order is not kept.

Column: pharmaceutics-14-02170.nxml--Independent_Variables
Caption: the further optimization and randomized order of experimental trials that resulted, as shown in **Table 10**  The randomized order of experiments for the 20-run 32 DoE with nanosphere CQAs responsesFF1F2F3F4F5F6F7F8F9F10F11F12F13F14F15F16F17F18F19F20
Genes (11): ATP5PF F10 F11 F12 F2 F3 F5 F7 F8 F9 MAMLD1
